Paper: PMC11223090
Source: Rummagene, which extracts columns of genes from supplementary tables. Genes are given as human symbols even where the study used another organism, and not in the table's order.

Column: mmc1.pdf-1-Antibodies
Genes (6): SLC7A11, YAP1, GPX4, LATS2, USP7, LATS1
